Source: Rummagene, which extracts columns of genes from supplementary tables. Genes are given as human symbols even where the study used another organism, and not in the table's order.

Genes (5): F7, F5, F2, ATP5PF, F3
Column: molecules-26-07491.nxml--Formulation
Caption: of solid lipid and liquid lipid on the glutathione encapsulation into NLCs was investigated (**Table 1**)  Composition of glutathione-loaded nanostructure lipid carrierF1F2F3F4F5F6F7

Paper: PMC8706828
